Paper: PMC11274456
Gene lists read by software from the paper's tables and supplementary files (Rummagene). Names were converted to human gene symbols, whatever the organism studied; row order is not kept.

Column: cancers-16-02546.nxml-Table_1-Mutation_of
Genes (9): CDH1, DYNC2H1, F5, FAT3, GATA3, MAP3K1, PIK3CA, SPTA1, TP53
